Source: Rummagene, which extracts columns of genes from supplementary tables. Genes are given as human symbols even where the study used another organism, and not in the table's order.

Genes (17): DST, ZNF280D, NKIRAS2, PIGQ, BRSK2, GRIPAP1, PTPRS, HDAC9, SPOCD1, ZFYVE26, EMP1, POLD2, RPS6KB2, QTMAN, CD3D, DCN, PPA2
Column: JO2021-4664955.nxml--Symbol
Caption: top 20 most significant survival-associated genes in seven types of ASEs are presented in **Table 2**  The top 20 most significant survival-associated genes in seven splicing typesCD3DZNF280DSPOCD1PTPRSNKIRAS2BRSK2POLD2ZFYVE26PIGQRPS6KB2PPA2GRIPAP1GTDC1DSTDCNEMP1HDAC9

Paper: PMC8277521
